Paper: PMC11387424
Source: Rummagene, which extracts columns of genes from supplementary tables. Genes are given as human symbols even where the study used another organism, and not in the table's order.

Column: 42003_2024_Article_6822.nxml-Table_2-Gene_name
Genes (18): ENAH, BANK1, FGF19, LAMP3, LGALS9, CD79B, SHMT1, PLAUR, HEXIM1, CEACAM21, LILRB4, IL18, LSP1, TREM2, CKAP4, IL1B, NCK2, DAPP1

Column: 42003_2024_6822_MOESM2_ESM.pdf-2-Unnamed_0; 42003_2024_6822_MOESM2_ESM.pdf-3-Unnamed_0
Genes (9): SLAMF7, TRAF2, NFATC1, GZMB, FGF2, IKBKG, MAPK9, CCL11, IL17C
